Paper: PMC13550357
Source: Rummagene, which extracts columns of genes from supplementary tables. Genes are given as human symbols even where the study used another organism, and not in the table's order.

Column: v1.xml-Table_1-Target
Genes (8): CD14, CD19, CD4, CD8A, ENTPD1, FCGR3B, NCAM1, P2RX7
